Paper: PMC5399169
Source: Rummagene, which extracts columns of genes from supplementary tables. Genes are given as human symbols even where the study used another organism, and not in the table's order.

Column: cdd201625a.nxml--Gene
Caption: accumulation of particular lipids and cell type-specific cell death, typically in the nervous system (**Table 1**)  Examples of inherited disorders of lipid metabolism linked to cell deathSMPD1NPC1, NPC2CYP7B1CYP27A1PHYHPEX1ABCD1GALC
Genes (7): SMPD1, GALC, ABCD1, CYP27A1, CYP7B1, PEX1, PHYH
